Source: Rummagene, which extracts columns of genes from supplementary tables. Genes are given as human symbols even where the study used another organism, and not in the table's order.

Genes (83): ADAMTS18 ADAMTS7 ALDH1A2 ANK3 ANTXR1 AR ASAP3 ATP8A1 AUTS2 CAMK2N1 CAPG CD44 CDC42EP5 CECR2 CLU CPXM1 CUBN CXADR DOK5 EEF1A2 EPDR1 FAM107A FAM174B FAT1 FBP1 FST GJA5 GNA14 HEY2 HIC1 HSPB8 INHBA ITGA1 ITGA4 KALRN KANK3 KLRG1 LGR4 LHX6 LRP5 LY75 MAMDC2 MAP1S MAP9 MDK MMP15 MOCOS MYRIP NR2F2 NRP2 PALD1 PDE2A PDE3A PDZD2 PLXNA4 PRR5 PTGIS PTGS1 RASGRF2 RBP1 SFRP1 SH3GL1 SHISA3 SLC45A4 SLC46A3 SLC6A8 SLCO3A1 SLIT2 SLITRK4 SORBS2 SORT1 SPHK1 TMEM163 TNFSF15 TRPV4 TSPAN11 TUSC3 UBTD1 UCP2 VGLL3 WFS1 XG ZNF462
Column: main.nxml--DEG
Caption: such as focal adhesion, platelet activation, fluid SS, and HIF-1 signaling (Figure 3B and **Table 2**)  Differentially expressed genes of selected enriched KEGG pathwaysAKT3COL1A1COL1A2COL4A1COL4A2EDN1FLT1FLT4GNAQGNASHMOX1HRASIL6RITGA1ITGA3ITGA4ITGAVITGB3ITPR1LAMA2MAP2K6MAP3K5MEF2AMKNK1PDGFAPDGFCPIK3CAPIK3CBPPP1CAPPP1R12APRKAA1PRKCAPRKCIPRKG1RELNSDC1SNAP23SOS2THBS1VCAM1

Genes (40): AKT3 COL1A1 COL1A2 COL4A1 COL4A2 EDN1 FLT1 FLT4 GNAQ GNAS HMOX1 HRAS IL6R ITGA1 ITGA3 ITGA4 ITGAV ITGB3 ITPR1 LAMA2 MAP2K6 MAP3K5 MEF2A MKNK1 PDGFA PDGFC PIK3CA PIK3CB PPP1CA PPP1R12A PRKAA1 PRKCA PRKCI PRKG1 RELN SDC1 SNAP23 SOS2 THBS1 VCAM1
Column: main.nxml--Gene

Genes (1762): AADAC ABCA1 ABCA9 ABCB1 ABCD3 ABCG2 ABI3 ABI3BP ABLIM3 ABTB3 ACADM ACADSB ACBD5 ACE ACER3 ACP5 ACSL3 ACSL4 ACSM3 ACTR2 ACTR3 ADAM10 ADAM23 ADAM9 ADAMTS1 ADAMTS18 ADAMTS3 ADAMTS6 ADAMTS7 ADD2 ADGRF5 ADGRG6 ADIRF ADISSP ADTRP AEBP1 AFF4 AFG2A AFTPH AGAP3 AGFG1 AGL AGPS AGTPBP1 AHCTF1 AHI1 AIDA AIMP1 AK4 AK5 AKAP11 AKAP9 AKT3 ALCAM ALDH1A2 ALX1 AMD1 AMPH ANGPTL2 ANK3 ANKH ANKIB1 ANKRD1 ANKRD12 ANKRD13C ANKRD36B ANKRD50 ANKRD55 ANKRD9 ANKS6 ANO5 ANOS1 ANP32E ANPEP ANTXR1 ANTXR2 ANXA2R ANXA3 AOPEP AP1S2 AP1S3 AP3D1 APC APCDD1 APLN APOBEC3G APOOL APPBP2 AQR AR ARAP1 ARAP2 ARC ARFGAP3 ARFGEF1 ARFGEF2 ARGLU1 ARHGAP12 ARHGAP18 ARHGAP26 ARHGAP29 ARHGAP4 ARHGAP5 ARHGEF40 ARHGEF6 ARID5B ARL15 ARL6 ARMC8 ARMCX2 ARMCX3 ARRDC4 ARSB ART4 ASAH1 ASAP3 ASCC3 ASGR1 ASH1L ASPH ASXL3 ATAD1 ATAD2 ATF5 ATF6 ATG2B ATG5 ATL1 ATM ATOSA ATP10D ATP11B ATP13A3 ATP1B1 ATP2B1 ATP2C1 ATP6V1A ATP6V1C1 ATP7A ATP8A1 ATP8B1 ATR ATRX AUTS2 AXL B3GNT5 BACE2 BACH1 BAG2 BAG6 BAZ2B BBLN BBS12 BBS7 BBX BCAP29 BCAT1 BCHE BCL7C BCLAF1 BCOR BDNF BDP1 BEND4 BEX1 BEX5 BICC1 BICD1 BIRC6 BLOC1S6 BLTP1 BLZF1 BMPR1A BMPR2 BNC1 BNIP2 BOD1L1 BPTF BRAT1 BRD10 BRD2 BRD4 BROX BRWD1 BST2 BTAF1 BTBD2 BTG1 BTK BZW1 C19orf33 C1orf21 C2CD5 C5orf46 CABLES1 CACNA1A CACNA2D1 CADM1 CALD1 CALML4 CALU CAMK2N1 CAND1 CAPG CAPN1 CAPRIN2 CARD11 CARM1 CARMIL1 CASD1 CASP1 CASP8AP2 CBLN2 CCAR1 CCDC186 CCDC190 CCDC47 CCDC50 CCDC82 CCDC85C CCDC91 CCDC9B CCL23 CCND1 CCND2 CCNL1 CCNT2 CCNYL1 CCPG1 CCSER2 CD164 CD200 CD2AP CD44 CD46 CD47 CD55 CD59 CDC27 CDC42EP3 CDC42EP5 CDC73 CDCP1 CDH2 CDK16 CDK6 CDKN1C CDKN2A CDKN2B CDO1 CEBPZ CECR2 CEL CEP112 CEP135 CEP290 CEP350 CEP78 CERT1 CFH CFI CFLAR CHD1 CHD3 CHD9 CHIC1 CHM CHML CHMP2B CHMP4C CHST2 CHSY3 CHUK CHURC1 CIDEA CIZ1 CKAP2 CLASP2 CLCN3 CLDN12 CLDND1 CLIC3 CLIP2 CLIP4 CLK4 CLMB CLMN CLOCK CLU CMBL CMPK2 CNIH1 CNN3 CNTN1 CNTN3 COBLL1 COG3 COG6 COL13A1 COL1A1 COL1A2 COL25A1 COL4A1 COL4A2 COL4A5 COL8A1 COMMD2 COMMD4 COPB1 COPS2 CORO2B COTL1 CPD CPEB2 CPM CPNE5 CPPED1 CPSF1 CPXM1 CRACR2A CRBN CREBL2 CREBRF CRIM1 CRIPT CRISPLD1 CRNKL1 CROT CRYBG3 CRYL1 CRYZ CSGALNACT2 CSPP1 CST1 CST2 CST3 CST4 CTBS CTDNEP1 CTDSPL2 CTHRC1 CTNNAL1 CTSC CTSH CTSO CTSZ CTTNBP2NL CUBN CUL2 CUL4B CXADR CXCL12 CXCL3 CYBRD1 CYCS CYFIP2 CYLD CYP1B1 CYP2U1 DARS1 DAW1 DBN1 DCAF10 DCAF12L1 DCAF13 DCLK1 DCN DCUN1D1 DCUN1D4 DDAH2 DDIT4 DDIT4L DDR2 DDX18 DDX21 DDX3X DDX46 DDX60 DDX60L DENND11 DENND1B DENND4C DENND5B DGKH DHX15 DHX29 DHX34 DHX40 DIAPH3 DICER1 DIPK1A DIRAS3 DIS3 DIXDC1 DKK1 DKK2 DKK3 DLC1 DLD DLL4 DMD DMTN DMXL1 DMXL2 DNAH14 DNAJB14 DNAJB4 DNAJB5 DNAJB9 DNAJC10 DNAJC3 DNAJC6 DNM1L DNTTIP2 DOCK5 DOCK6 DOCK7 DOCK9 DOK3 DOK5 DOP1A DPH3 DPP4 DPP8 DPY19L2 DPYD DRAXIN DRC11 DSE DST DUSP23 DUSP4 DYNC1LI2 DYNC2H1 DYNLT3 DYNLT5 DZIP3 EBF1 EBF3 ECHDC1 ECPAS ECT2 EDEM3 EDIL3 EDNRB EEA1 EEF1A2 EEIG1 EEIG2 EFCAB14 EFCAB7 EFHC1 EFNA2 EFNA5 EFNB2 EFR3A EGFR EHHADH EIF2AK2 EIF2AK3 EIF2S1 EIF3A EIF3F EIF3J EIF5A2 EIF5B ELF4 ELL2 ELOVL6 ELP2 EMB EMC2 EMILIN1 EML3 EMP3 ENPP4 ENTPD4 ENTPD7 EOGT EP400 EPAS1 EPB41L1 EPB41L3 EPDR1 EPHA5 EPHB2 EPHB6 EPPK1 EPRS1 EPS15 EPSTI1 ERBIN ERCC6 ERGIC2 ERLEC1 ERO1A ERO1B ESD ESF1 ETFDH ETNK1 ETS2 EVA1A EVI5 EXOC1 EXOC6 EXT1 FAM107A FAM110B FAM111A FAM114A2 FAM13A FAM13B FAM174B FAM177A1 FAM199X FAM78A FANCM FAP FAR1 FASTKD1 FASTKD2 FAT1 FAXC FBLN5 FBN1 FBN2 FBP1 FBXL5 FBXO17 FBXO3 FBXW2 FCGRT FERMT3 FGD4 FGD6 FGF2 FGFR1OP2 FHOD1 FIGN FIGNL1 FILIP1 FILIP1L FKBP14 FKTN FLOT1 FLRT3 FLT1 FLT4 FLVCR1 FN1 FNDC3A FNDC3B FNIP2 FOSL1 FOSL2 FOXP2 FRAS1 FRMD4A FRMD4B FRS2 FRYL FSD1L FST FXR1 FXYD6 FZD6 G2E3 GAB1 GABBR2 GALC GALNT1 GALNT13 GALNT14 GATA6 GBP1 GBP3 GBP4 GCA GCC2 GDF7 GDPD1 GEN1 GFOD1 GFRA1 GGT5 GHR GJA1 GJA5 GK5 GLIPR1 GLIS3 GLRB GLYR1 GMFG GNA13 GNA14 GNAQ GNB1L GNPDA2 GNPTAB GOLGA4 GOLGA5 GOLGA8A GOLGA8N GOLGB1 GOLIM4 GOLT1B GOPC GORAB GPAM GPATCH11 GPATCH2L GPC4 GPCPD1 GPM6B GPR143 GPR155 GPR157 GPR160 GPR180 GPR85 GPRC5A GPRC5B GPX3 GPX8 GRAMD1C GRB14 GRK3 GRK6 GSAP GSPT1 GUCY1A1 GUCY1B1 GULP1 GYPC H6PD HACD1 HACE1 HAPLN1 HCFC1R1 HCFC2 HDAC9 HEATR5A HECTD1 HECTD2 HECTD3 HEG1 HELQ HELZ HES1 HES4 HEY2 HIBCH HIC1 HIGD1A HINT3 HLA-DPB1 HLTF HMCN1 HMGA1 HMOX1 HNMT HNRNPA2B1 HNRNPA3 HNRNPD HNRNPDL HNRNPR HNRNPU HNRNPUL1 HOMER3 HOOK3 HOXA2 HOXA4 HOXA6 HOXC9 HPSE HRAS HS2ST1 HS6ST2 HSBP1 HSDL2 HSP90AA1 HSPA13 HSPA4 HSPB8 HYCC1 HYCC2 HYI IBTK ICE1 ID1 IER3 IFI27 IFI44 IFIH1 IFIT2 IFIT3 IFITM1 IFNAR1 IFNGR1 IFT74 IFT80 IGFBP2 IGFBP3 IGFBP6 IGFBP7 IGIP IKBIP IL11RA IL13RA2 IL15 IL17D IL18BP IL1RAPL1 IL32 IL33 IL6R IL7R IMPA1 INHBA INO80D INPP5F INSIG2 INSR INTS2 IQCK IQGAP1 IQGAP2 IRF6 ISG20 ITCH ITFG1 ITGA1 ITGA3 ITGA4 ITGAV ITGB1 ITPR1 ITPR2 ITSN2 IVNS1ABP JADE1 JAG1 JKAMP JMJD1C JMY JUN KALRN KANK3 KANSL1L KAT2B KATNAL1 KBTBD8 KCNC4 KCNG1 KCNH7 KCNMB1 KCNN2 KCNT2 KCTD16 KDSR KHDRBS3 KIAA0232 KIAA1217 KIAA1549L KIDINS220 KIF16B KIF21B KIF23 KIF3A KIF5B KIN KITLG KIZ KLF9 KLHL18 KLHL2 KLHL20 KLHL28 KLHL5 KLHL7 KLRG1 KMT2C KMT5B KPNA1 KPNA5 KRR1 KRT15 KRT19 KRT7 KRT80 KTN1 LAMA2 LAMA5 LAMB1 LAMP2 LAMTOR3 LANCL1 LARP1B LARP4 LARP6 LARP7 LCOR LCP2 LEPR LETM2 LGALS3 LGALS8 LGALSL LGR4 LHX6 LIFR LIG4 LIMA1 LIN7C LLPH LMBRD2 LMCD1 LNPEP LNPK LNX1 LRATD2 LRBA LRP4 LRP5 LRP6 LRP8 LRRC7 LRRFIP1 LTN1 LUC7L3 LY75 LYN LYPD1 LYRM7 LYSMD3 LYST LYVE1 MACROD1 MAD1L1 MAF1 MAFB MAFF MAGEE1 MAGI1 MAGI3 MAGT1 MALT1 MAMDC2 MAN2A1 MANEA MAP1S MAP2 MAP2K2 MAP2K6 MAP3K11 MAP3K5 MAP4K3 MAP4K4 MAP4K5 MAP9 MAPKAPK2 MARK1 MASTL MATCAP2 MATN2 MBLAC2 MBNL1 MCC MCTP1 MDFIC MDK MECOM MED12 MED14 MED16 MEDAG MEIS1 MEIS2 MELTF MEOX2 MEST METAP2 METTL14 METTL25 METTL4 MFAP3 MFAP3L MFN1 MFSD6 MFSD8 MGME1 MGST1 MIA3 MIB1 MIB2 MICU3 MID1 MIER1 MIER3 MIGA1 MIPOL1 MIS18BP1 MKLN1 MKNK2 MLLT3 MME MMP15 MMP16 MMUT MOB1B MOCOS MOCS2 MON2 MORC3 MOSPD2 MPDZ MPHOSPH10 MPP4 MPZL2 MPZL3 MRAP2 MRPL2 MRPS14 MRTFB MSANTD4 MSI2 MSRB3 MT1E MT1F MT1G MT1H MT1HL1 MT1X MT2A MTA1 MTF2 MTIF2 MTMR11 MTMR6 MTR MTRF1 MTRF1L MTX3 MYCN MYEF2 MYH10 MYO10 MYO5C MYO6 MYO9A MYOZ2 MYRIP MYSM1 N4BP2L2 NAA15 NAE1 NALCN NALF1 NAMPT NANOS1 NAP1L1 NAP1L2 NAP1L3 NAP1L5 NARF NBN NCK1 NCKAP1 NCOA2 NCOA7 NDFIP2 NDRG1 NEDD1 NEDD4L NEK7 NEMF NEXN NF1 NFATC2 NFE2L2 NFE2L3 NFKBIA NFXL1 NHLRC3 NHS NIBAN1 NID2 NIPA1 NIPBL NKTR NKX2-3 NMD3 NNAT NOC3L NOS3 NPAS2 NPAT NPFFR2 NPHP3 NPTXR NQO1 NR2C1 NR2C2 NR2F2 NRGN NRN1 NRP1 NRP2 NSG1 NSMF NSRP1 NT5E NTN4 NUCB2 NUDCD1 NUDT14 NUFIP2 NUP107 OCIAD2 OCLN OLFML3 OMA1 OPTN ORAI2 ORC3 ORMDL1 OSBPL6 OSBPL8 OSGIN2 OSMR OSTM1 OTUD6B OXR1 P2RX4 P2RY2 PALD1 PALLD PALMD PANK3 PAPPA PARVB PAWR PAXBP1 PCDH10 PCDH7 PCDHB14 PCGF5 PCIF1 PCM1 PCMTD1 PCNX1 PCSK1 PCSK5 PCYOX1 PDCD1LG2 PDCD4 PDCD6IP PDE10A PDE1C PDE2A PDE3A PDE4DIP PDE5A PDGFA PDGFC PDGFD PDGFRL PDK4 PDLIM3 PDLIM5 PDLIM7 PDP1 PDS5A PDZD2 PDZD8 PECR PEG10 PGAP4 PGGT1B PGLS PGM2 PGM2L1 PGM3 PGRMC2 PHACTR2 PHC3 PHF20L1 PHKB PHLDB2 PHLDB3 PHTF2 PIAS1 PIBF1 PIDD1 PIGA PIGK PIK3C2A PIK3C2B PIK3C3 PIK3CA PIK3CB PIK3R1 PIKFYVE PIM3 PJA2 PKD2 PKN2 PKNOX2 PKP2 PLAAT1 PLAG1 PLCB4 PLCL1 PLCL2 PLCXD1 PLD1 PLEKHA2 PLOD2 PLPP2 PLPP3 PLPP7 PLPPR1 PLRG1 PLS1 PLSCR4 PLTP PLVAP PLXNA1 PLXNA4 PMPCB PMS1 PNISR PNMA2 PNN PNPLA8 PNPT1 POGLUT1 POLI POLR3G POLRMT POMP POMZP3 POPDC3 POSTN POT1 POU4F1 PPARA PPIP5K2 PPM1F PPM1H PPM1M PPP1CB PPP1R12A PPP2R5E PPP3CA PPP4R2 PPWD1 PRDM16 PRELID3B PREPL PREX2 PRICKLE1 PRICKLE2 PRKAA1 PRKCI PRKD2 PRKD3 PRKG1 PROM1 PRPF38A PRPF39 PRR5 PRRX1 PRSS23 PRSS3 PSIP1 PSMA5 PSMC2 PTBP2 PTCD3 PTER PTGIS PTGR1 PTGS1 PTN PTPN4 PTPRG PTPRJ PTPRM PTPRR PUS7L PXYLP1 PYROXD1 QNG1 QSOX1 RAB11A RAB11FIP1 RAB11FIP2 RAB15 RAB23 RAB2A RAB3GAP2 RABEP1 RABGAP1L RABGGTB RABL6 RAD17 RAD50 RAD54L2 RALGAPA1 RANBP2 RANBP6 RAPGEF2 RAPGEF4 RAPGEF5 RAPGEF6 RASA2 RASAL2 RASGRF2 RASGRP3 RASSF8 RBAK RBBP6 RBBP8 RBM10 RBM25 RBMS3 RBP1 RCHY1 RECK RECQL REEP3 REEP5 RELN RESF1 REV3L RGS4 RGS5 RGS7 RHBDF2 RHOBTB3 RHOD RHOQ RIC1 RICTOR RIF1 RIGI RIMKLB RIOK2 RIPK3 RIT1 RMDN2 RNF13 RNF144B RNF150 RNF169 RNF170 RNF19A RNF217 RNF6 RO60 ROBO4 ROCK1 ROCK2 ROR1 RORA RPAP3 RPL37A RPP25 RPRD1A RPS6KB1 RRP15 RRP7A RSF1 RSPO3 RSRC2 RSU1 RTN1 RUFY2 RUNDC3B RWDD2A RWDD4 RXYLT1 S100A4 S1PR3 SAC3D1 SACM1L SACS SAMD12 SAMD8 SAMD9 SAMD9L SAR1B SAT1 SBF1 SBNO1 SC5D SCAF11 SCAMP1 SCAPER SCARA3 SCARB1 SCD SCFD1 SCLT1 SCML1 SCRN1 SCRN3 SDC1 SDC2 SEC22B SEC24D SEC62 SEC63 SECISBP2L SEL1L SELENOT SEMA3A SEMA3C SEMA5A SEMA6D SENP6 SENP7 SERINC1 SERPINB1 SERPINE2 SERPINI1 SERTAD2 SESN2 SESTD1 SETBP1 SETX SF3B1 SFPQ SFRP1 SFSWAP SGCE SGIP1 SGMS2 SGTB SH3GL1 SH3RF2 SHE SHISA2 SHISA3 SHLD2 SHPRH SHROOM3 SHTN1 SIPA1L2 SIX1 SIX2 SKIC3 SLC16A4 SLC16A7 SLC19A2 SLC1A4 SLC20A2 SLC25A16 SLC25A37 SLC25A46 SLC26A2 SLC2A13 SLC2A4RG SLC30A4 SLC30A7 SLC30A9 SLC35A1 SLC35A3 SLC35A5 SLC35F5 SLC38A1 SLC39A6 SLC39A8 SLC41A2 SLC44A1 SLC44A5 SLC45A4 SLC46A3 SLC5A3 SLC68A1 SLC6A8 SLC7A11 SLC7A14 SLC9A7 SLCO3A1 SLF1 SLFN12 SLFN5 SLIT2 SLITRK4 SLK SLMAP SLU7 SLX4IP SMAD7 SMARCA1 SMARCA4 SMARCB1 SMARCC1 SMC3 SMC5 SMC6 SMCHD1 SMG1 SMIM3 SMTN SNCA SNED1 SNN SNRPA SNTB2 SNX13 SNX18 SNX4 SNX7 SOAT1 SOCS1 SOCS4 SOCS5 SORBS2 SORT1 SOS2 SOX4 SPAG1 SPAG9 SPARC SPART SPATA6 SPECC1 SPHK1 SPNS2 SPOPL SPRED1 SPSB1 SPTLC2 SREK1IP1 SRGAP2B SRP72 SRPX SRRM2 SRSF1 SRSF11 SSBP3 SSR1 SSTR1 SSX2IP ST3GAL1 ST3GAL5 ST3GAL6 STAG2 STAM2 STAP2 STARD10 STARD4 STAU2 STEAP2 STEAP3 STK17B STK26 STK38L STON1 STOX2 STRIP2 STRN STRN3 STT3B STXBP3 STYK1 SUCLA2 SUGT1 SULF1 SULT1B1 SULT1E1 SUSD5 SVIP SWAP70 SYNCRIP SYNE1 SYNJ1 SYNJ2 SYT1 SYT14 SYTL2 TAF1A TAF3 TAF9B TAGLN TANC2 TANK TAOK1 TAP2 TASOR TASOR2 TAX1BP1 TBC1D23 TBC1D4 TBC1D8B TBCEL TBCK TBK1 TBL1XR1 TCAIM TCIM TCOF1 TDRP TEAD1 TEAD4 TECPR1 TENT2 TES TET2 TFAP2A TFF3 TFPI TFPI2 TGFB2 TGFBI TGFBR1 TGFBR3 THAP5 THBD THOC2 THUMPD1 THUMPD3 TKT TLE1 TLE4 TLK1 TLR1 TLR3 TLR4 TM2D1 TM9SF3 TMCC3 TMED5 TMED7 TMEM100 TMEM106B TMEM107 TMEM123 TMEM135 TMEM163 TMEM167A TMEM181 TMEM200A TMEM200C TMEM33 TMEM37 TMEM47 TMEM54 TMEM87B TMF1 TMOD1 TMOD2 TMTC1 TMTC3 TMX3 TNFRSF19 TNFRSF25 TNFSF10 TNFSF15 TNFSF18 TNPO1 TNRC6A TNRC6B TNS3 TOGARAM1 TOM1L1 TOP3B TOPBP1 TOX TOX4 TPD52 TPM1 TPR TRAF5 TRAK2 TRAPPC11 TRAPPC13 TRAPPC6A TRAPPC6B TRIM23 TRIM25 TRIM28 TRIM52 TRIM58 TRIOBP TRIP11 TRIP12 TRIQK TRMT10A TRNT1 TRPC1 TRPC4 TRPM7 TRPS1 TRPV4 TSHZ1 TSPAN11 TSPAN12 TSPAN15 TSPAN18 TSPAN2 TSPAN8 TSTD1 TTC13 TTC14 TTC3 TTLL12 TTLL7 TUSC3 TUT7 TVP23B TWF1 TWIST2 TWSG1 TXNDC16 TYRP1 U2SURP UACA UAP1 UBA1 UBA6 UBASH3B UBE2J1 UBE2K UBE2O UBE2QL1 UBE2V2 UBE2W UBR2 UBR3 UBR5 UBTD1 UBXN2B UCP2 UFL1 UFM1 UGCG UGGT2 UMAD1 UNC5B UPF2 UPF3B UQCC3 USF3 USO1 USP15 USP16 USP24 USP25 USP32 USP33 USP47 USP48 USP53 USP8 USP9X UTP14C UTP23 UTRN VAC14 VAMP4 VAT1L VAX2 VCAM1 VCPIP1 VEGFC VGLL3 VIM VPS13A VPS13B VPS13C VPS26A VPS41 VPS50 VPS53 VPS54 VSIR VTI1B VWA8 WASF2 WASHC4 WDFY1 WDFY3 WDFY4 WDR19 WDR26 WDR35 WDR36 WDR41 WFS1 WWP1 XG XKR6 XRN1 YES1 YIPF4 YIPF6 YPEL5 ZBTB20 ZBTB41 ZC2HC1A ZC3H13 ZC3H14 ZC3H8 ZC3HAV1 ZDBF2 ZDHHC17 ZDHHC2 ZFC3H1 ZFP36L1 ZFYVE16 ZFYVE28 ZHX1 ZIC1 ZKSCAN1 ZMPSTE24 ZMYM1 ZMYM2 ZMYM6 ZNF106 ZNF12 ZNF148 ZNF185 ZNF207 ZNF224 ZNF23 ZNF268 ZNF292 ZNF302 ZNF320 ZNF326 ZNF33A ZNF365 ZNF395 ZNF415 ZNF432 ZNF451 ZNF462 ZNF513 ZNF529 ZNF532 ZNF567 ZNF600 ZNF628 ZNF644 ZNF654 ZNF655 ZNF704 ZNF721 ZNF792 ZNF827 ZNF83 ZNF850 ZNG1B ZSCAN25 ZUP1 ZWILCH
Column: mmc2.xlsx-Hoja1-Unnamed_6
Caption: reduced to 2,692 after applying a fold change cutoff of ±1.5 (Figure 1D and **Table S1**)  Table S1. Detailed list of DEG in HUVEC respect HUAEC. Descriptive list including all differentially expressed genes with > +/−1.5 FC, shown p-value, FDR, and both adjusted, Related to main Figure 1

Paper: PMC8243012
